Paper: PMC6589473
Source: Rummagene, which extracts columns of genes from supplementary tables. Genes are given as human symbols even where the study used another organism, and not in the table's order.

Column: 97320630015307.nxml--Target_node
Caption: scores of 9.352, 9.258 and 8.387 were predicted as hub proteins in present study (**Table 3**)  List of top 22 in network string interactions as ranked by EPC methodWNT3AWNT5AWNT7BFZD2FZD5PORCNFZD1FZD7FZD8FZD9FZD6RYKFZD4FZD3PTK7FZD10LRP6FBLN7ROR2ROR1LRP1GPC3
Genes (19): ROR1, RYK, PTK7, LRP6, GPC3, FZD7, FBLN7, FZD9, FZD8, FZD3, FZD6, FZD10, FZD1, LRP1, ROR2, PORCN, FZD4, FZD5, FZD2

Column: 97320630015307.nxml--Protein_name; 97320630015307.nxml--Protein_Name
Genes (22): FZD3, FZD4, RYK, FBLN7, LRP1, FZD1, LRP6, WNT3A, GPC3, PORCN, FZD2, ROR2, WNT7B, FZD10, FZD5, WNT5A, FZD8, PTK7, ROR1, FZD9, FZD7, FZD6
